Paper: PMC5566703
Source: Rummagene, which extracts columns of genes from supplementary tables. Genes are given as human symbols even where the study used another organism, and not in the table's order.

Column: nmc-57-301.nxml--Antibody
Genes (6): LIN28A, L1CAM, IDH1, BRAF, ATRX, GAB1
